Gene lists read by software from the paper's tables and supplementary files (Rummagene). Names were converted to human gene symbols, whatever the organism studied; row order is not kept.

Genes (6): CALCOCO2, FIS1, MFN2, OPTN, PINK1, TIMM23
Column: fnagi-13-781468.nxml--Proteins

Paper: PMC8899513
